Paper: PMC8379280
Gene lists read by software from the paper's tables and supplementary files (Rummagene). Names were converted to human gene symbols, whatever the organism studied; row order is not kept.

Column: 41598_2021_96263_MOESM8_ESM.xlsx-significant_TFBS_protein-coding-specific_tf; 41598_2021_96263_MOESM8_ESM.xlsx-TF_with_BS_in_proteins_lncRNAs-Unnamed_1
Caption: The list of TF motifs found and their metrics are included in Supplementary Table **S8**  Supplementary Information 8
Genes (48): RFX4, NR2F2, EBF1, SOX9, ESRRA, NANOG, ZEB1, E2F1, SOX11, SOX21, HOXB3, SCRT1, RXRG, EGR3, MSX2, OVOL2, BHLHE40, TFCP2L1, DLX2, ZIC1, RARB, PRDM1, TBX2, RFX3, IKZF1, FOXC1, ETS1, FOXD3, RARG, RARA, RFX2, ZIC4, E2F2, PLAGL1, TFAP2B, MYB, IRX2, SP8, POU2F2, THRB, JUN, NHLH1, POU5F1, HEY1, CTCFL, ARID3A, HIC1, DMRTA2

Column: 41598_2021_96263_MOESM8_ESM.xlsx-significant_TFBS_lncRNA-specific_tf; 41598_2021_96263_MOESM8_ESM.xlsx-TF_with_BS_in_proteins_lncRNAs-Transcrition_Factors_with_binding_sites_found_in
Caption: The list of TF motifs found and their metrics are included in Supplementary Table **S8**  Supplementary Information 8
Genes (49): PLAGL1, PAX6, POU4F2, RFX3, HIC1, RARB, SOX21, FOXC1, SOX1, HEY1, FOXF2, RARG, CREB3L1, SOX14, ESRRA, PRDM1, TBX1, LEF1, DMRTA2, NANOG, JUN, ETS1, ESRRB, RFX2, FOXD3, SOX5, TBX15, LHX9, FOXA1, IKZF1, BHLHE40, EBF1, RARA, BARX1, MYB, E2F1, ZIC1, SOX9, CTCFL, EGR3, HES7, NHLH1, TFCP2L1, HEY2, SP8, RFX4, TFAP2B, POU2F2, NR4A2

Column: 41598_2021_96263_MOESM8_ESM.xlsx-TF_with_BS_in_proteins_lncRNAs-Transcription_Factors_with_binding_sites_only_in
Caption: The list of TF motifs found and their metrics are included in Supplementary Table **S8**  Supplementary Information 8
Genes (17): TBX1, LHX9, TBX15, FOXF2, CREB3L1, HEY2, LEF1, POU4F2, NR4A2, SOX1, HES7, ESRRB, SOX5, PAX6, BARX1, FOXA1, SOX14

Column: 41598_2021_96263_MOESM8_ESM.xlsx-TF_with_BS_in_proteins_lncRNAs-Unnamed_3
Caption: The list of TF motifs found and their metrics are included in Supplementary Table **S8**  Supplementary Information 8
Genes (16): IRX2, MSX2, ZIC4, POU5F1, OVOL2, NR2F2, TBX2, E2F2, SOX11, RXRG, ARID3A, SCRT1, HOXB3, THRB, ZEB1, DLX2

Column: 41598_2021_96263_MOESM8_ESM.xlsx-all_TF_with_BS_in_clusters-Transcription_Factor
Caption: The list of TF motifs found and their metrics are included in Supplementary Table **S8**  Supplementary Information 8
Genes (346): TBX5, BPTF, ARID3A, SOX1, NFATC1, AR, BCL6B, PLAGL1, OSR1, FOXD1, EGR4, JUN, KLF16, CTCF, POU3F2, FOXC1, ATF1, KLF4, ZIC2, BCLAF1, EGR3, ZEB1, MAFK, PAX6, MTF1, ZNF628, SOX14, KLF14, POU1F1, MAFF, YY1, TCF7L1, RAD21, HNF1A, CCNT2, RARG, LEF1, TBX21, MYBL1, HOXA10, RFX3, MEF2C, FOXL1, DMRTA2, ETV6, LHX3, MYEF2, SOX17, LMO2, E2F3, MAX, TBX20, RFX4, RFX5, USF2, CTCFL, SOX2, NFIA, ZBTB16, POLR3A, CREB3L2, RUNX2, ALX4, HERPUD1, TFAP2A, RFX2, PPARA, MYF6, ESRRG, ZIC4, HEY2, HOXB3, TBXT, SETDB1, ATF3, RXRG, SCRT1, MGA, ESR2, GLI2, EWSR1, GATA1, BARHL1, FOXD3, SMAD3, TBX1, ZSCAN4, ATF7, IRX2, RARB, HOXD1, NR2C2, UNCX, FOXI1, SIX4, IKZF1, SIRT6, TAF1, STAT1, E2F2, PLAG1, DBX2, ZNF423, HOXC5, ETS1, TFCP2L1, E2F6, POU3F1, ZNF35, MYC, AHR, CREB3L1, TP63, PRDM1, BHLHE40, ISX, SCRT2, KLF7, IRX6, HSF2, NR2F2, NFIX, ELF2, ZNF652, JDP2, NHLH1, SOX8, FOXQ1, EBF1, HINFP, MYCN, PITX2, TBX15, TBX4, TBX2, ZBTB33, ZNF219, HBP1, ZNF740, FOXJ2, BHLHE41, POU4F3, GLIS3, ZIC1, HSF4, LHX8, MAFB, SOX4, SP3, HNF4A, NR1H2, SOX11, BSX, TFAP4, PGR, LHX4, SP2, AIRE, MAZ, DLX2, ZBTB49, PPARG, CUX1, USF1, ZIC3, MYF5, SP8, NFIC, ZNF8, TP73, SOX21, TFAP2E, TBP, SMC3, TEAD1, MSX2, CDX2, GCM1, BARX2, HNF1B, TOPORS, POU6F2, THRB, ZBTB3, GRHL1, NFE2, HOXC11, FOXJ3, ZNF350, RREB1, PTEN, ONECUT3, TLX2, ALX1, EN1, TCF3, NANOG, ZBTB18, SOX15, PTF1A, ZKSCAN3, NR2E1, PRDM4, HDAC2, NFE2L2, FOXP1, SOX7, MEF2A, GBX2, MXI1, E2F4, FOXJ1, MAFG, FOXA1, CEBPB, TCF7L2, ZBTB7B, HEY1, POU5F1, CHD2, RFX1, PAX5, POU3F3, POU3F4, MSX1, RXRB, REST, DBX1, SOX5, ASCL2, GTF3C2, SOX12, HES1, SOX10, CREB1, HIC1, MAF, LHX6, SOX9, SNAI2, POU4F1, HOXD8, ZNF263, DMRTC2, ZNF281, HIF1A, KLF13, HESX1, NR6A1, IRF1, WT1, POU2F3, FOXO6, ZNF143, ARNT, NFKB1, MYOD1, FOXO1, NRF1, FOXF2, EP300, GLI1, LHX9, SRY, EGR1, NFYA, RARA, ZFX, NFAT5, VDR, NR3C2, TEAD3, BMAL1, ESR1, ZBTB7A, POU2F2, THAP1, TAL1, BATF3, ZNF410, SOX3, TP53, POU4F2, ESRRB, RUNX3, HOXA6, ESRRA, GLIS2, TCF12, CCDC6, FOXD2, TEAD2, HMGA1, TCF7, MZF1, NFE2L1, SOX18, SIN3A, CREB3, E2F7, E2F1, ZNF524, ZNF75A, POU2F1, SP4, SMAD4, PATZ1, MYB, SRF, HES5, SP1, ELF4, RUNX1, ZBTB12, OVOL2, RORA, TFAP2B, SPDEF, NR3C1, EGR2, GTF2I, ZBTB14, PAX4, FOXK1, HSF1, SREBF1, BARX1, HMX3, SIX5, HES7, FOXO3, ZNF589, IRX3, SPI1, TFCP2, RXRA, KLF12, SPZ1, NR2F6, EMX2, PBX1, ELF1, DDIT3, NR5A2, INSM1, PBX3

Column: 41598_2021_96263_MOESM8_ESM.xlsx-filtered_TF_with_BS_in_clusters-Transcription_Factor
Caption: The list of TF motifs found and their metrics are included in Supplementary Table **S8**  Supplementary Information 8
Genes (24): MZF1, E2F1, LMO2, ZBTB3, ZBTB7A, SP2, OVOL2, NANOG, E2F6, NFKB1, NHLH1, KLF4, HINFP, NR2F2, EGR3, PITX2, IKZF1, JUN, TCF3, ZBTB14, CHD2, GTF2I, TOPORS, TFAP2B

Column: 41598_2021_96263_MOESM2_ESM.xlsx-DEGs_D0_vs_D14-geneName
Caption: Supplementary Information 2
Genes (1812): ACCS, HMX2, MYBL2, VAMP2, HJURP, ACR, TBC1D9, CDH10, RBPMS2, ZNF649, TM4SF1, TSNAXIP1, GLB1L3, FOXM1, CHAC2, MCM4, CRYGD, PLAAT3, CR2, TMC5, AMOT, NT5E, DSCC1, C1orf162, NMU, CBR3, LRRC4B, CEACAM1, G0S2, TMEM176B, POU2F3, COXFA4L2, CFAP221, KIF2C, PAX6, PKP3, KIAA0040, FLRT3, LRFN5, WSCD1, MDN1, NIPAL2, NEIL3, GPR63, GPCPD1, C17orf100, HMGB3, ALDH1A3, GLIS3, EIF4EBP1, CCDC160, PWWP3B, CDH3, TCL1A, NDRG1, EPHA3, NLRP12, UNC5A, PCK2, NANOGP8, ANKDD1B, PIGH, ARRB1, B3GALT5, SEMA6A, RAB36, MATN4, CFAP96, GINS4, COX4I2, POLE2, COL9A3, COL21A1, C2CD4B, ZFP42, CXCL8, TFCP2L1, CHRD, CD9, ARRDC3, DNAH1, NR2F2, RBFOX3, MKI67, MAGEE1, GPX3, ACBD7, SLC1A5, PLAAT4, ZNF436, CDKN1C, SLC27A6, FANCB, EFCC1, CPNE5, AGT, LRRC15, STARD9, CDH20, AZIN2, MAP1LC3C, CCDC74B, INCENP, PUS7, DLGAP3, NASP, NTN5, IL13RA2, KIFC1, CISH, LRAT, CCNB1, CST1, MXRA5, MEIOC, EN1, EFNB1, SUSD5, TMEM169, WDR44, CIMIP2A, SLC5A12, BSPRY, CHST4, PLCD4, CCSAP, SSC5D, NBPF9, SERPINB9, SLC8A1, KCNN2, FAM181A, SMIM10L2A, HLA-DMB, DNAH3, GTSE1, SCN3B, SYN3, MYH7B, NBPF26, IRX1, MEIS1, GASK1A, ASXL1, GLYATL1, ILRUN, RNF144B, BIRC7, RMI2, CHI3L1, RUNX3, SCNN1D, FAM81B, PPP1R16B, KCTD14, NKAIN4, LONRF2, CD24, NEK10, NTRK2, DNAJB6, FAM131C, PFKFB4, SCT, RIMBP2, EBF1, PDZD4, CTDSPL, ANXA3, CHMP4C, SLCO4C1, TRPM2, GMNN, ABCA5, ERBB4, NRXN3, MOB3B, RBM47, ANGPT1, CDKN2B, HRC, CCR7, ADGRG1, ZMAT1, TNFRSF19, FAM124B, COLQ, SPMIP5, NUDT15, GXYLT2, CENPE, GPR61, SMARCD3, MTFR2, ARL4C, HMGA1, ADH6, MMRN1, SOX5, CBR1, RAD54L, CCNF, TMEM200C, VSTM2L, SLC30A4, CTCFL, FOXA2, PAH, NPY5R, NUP210, ZNF763, PXDNL, C1orf210, DNA2, NRROS, NMNAT2, RASAL3, PLXNA3, HLA-DQA1, FIBIN, MKX, GNG4, IFNLR1, CDK1, LCK, NUTM2F, EYA1, CCDC169, ZAP70, TSPAN19, CHEK2, NMRK2, DLK1, RAMP3, CLMB, SLC16A10, TBX1, TARS1, SLIT1, KLRG2, FAM111B, SLC16A12, RANGAP1, DNAI1, FAM20A, PTPRB, ALPK1, CKS2, LRRC71, SUSD2, SPON2, KCND2, TOP2A, MARVELD3, RAC2, ZNF90, HSPA4L, B4GALT6, CPE, VWDE, TNNC2, KDR, CCDC172, SLC16A14, SPAG8, CNTFR, KLF8, RRAD, PRODH, SYT6, BICDL2, LIN28A, NKX6-1, AIF1L, LRRN1, VGLL2, PLPP4, SLC44A5, L1TD1, NRN1, IL15RA, MYBPC1, NANOG, SLC39A14, ZXDB, GSTM2, ASPM, TMPRSS2, TTYH2, CRYBB2, PRR5L, TXNRD1, PDE4C, PARP12, RRM2, KIF23, FGF13, SP8, UNC5D, RFLNB, RXRG, MAB21L2, UBE2T, CYP1A1, ZNF503, GALNTL5, SLC18A3, ADAMTS10, PYCARD, PLD5, IL11RA, FBXO43, SYK, TJP3, GAD1, MTHFD2, ZC2HC1C, IDO1, CBLC, GABRA5, NCAPH, TMEM64, LPIN3, UGT3A2, RUNX1T1, IGFBP2, FGF11, S1PR5, WHRN, SLC44A2, HPSE, LCA5, IL15, STAC, KCNK7, IGF1, VEPH1, CDCA5, STAC2, NCAPG2, SPTSSB, SPAG17, RASGRP4, BMPR1B, LCNL1, DPPA4, ITPRID1, GSN, ARK2C, SAMSN1, ZNF121, HMSD, FOXC1, MYL7, TRIP13, CCDC159, SLC16A11, SERPINE2, LEFTY1, ZSCAN10, DNAJC1, CPNE9, SBSPON, PKMYT1, C8orf48, KNL1, CRB3, TRPM4, GRB7, LRMDA, RUMY2, C4A, NBPF14, CFI, FGF2, PKN3, CACNA1D, MAGEB17, KIF12, CFAP300, EMILIN3, UCN2, SEC14L5, RAB3B, NOTCH2NLA, DCAF12L1, PCDHB16, RACGAP1, ABCG1, LHFPL6, DKK1, CEBPD, PTHLH, AMT, SACK1D, CLIP3, PLEKHB1, WDR62, LDHA, KRT18, MMP25, ZNF688, NNAT, DCDC2, RAB25, SLAMF9, LCN2, TRIM9, HCLS1, CCN4, KIF20B, IDH1, CPO, TRPC6, ARHGAP40, TPX2, GCNT4, OLAH, SMIM24, STK32A, ZGRF1, MBNL3, ZNF681, SEMA4A, ESPL1, TULP2, MPP1, LMO4, KIF22, NPIPB6, PRSS8, SCUBE2, BHMT2, USP3, PLAU, SALL4, TEAD4, LMO7, LY75, ITPRIPL1, PSAT1, ADAMTS19, HS3ST5, NEFM, BCO1, TFEB, EYA2, AJM1, HASPIN, MCOLN2, CHST13, P4HA2, PRDM16, RASGEF1B, DENND6B, HERC5, LMO3, CNTNAP2, AMN, P4HA3, ADM2, TSPAN2, NEBL, DUSP1, DAZL, PNPLA5, GINS1, DEPDC1, EPHA1, CBS, AEBP2, BRINP3, TBC1D10C, MAPK10, LDHD, ZNF583, SULT1C2, MYEOV, ADGRG2, ZNF843, RAD51AP1, FAM167A, KLF15, GOLT1A, BEGAIN, ANKRD36C, ZYG11A, RHOBTB3, CIP2A, CDHR1, XRCC2, C6orf132, SLC11A1, MLPH, RAB37, ATG9B, PRAME, CCSER1, KIF26B, DNAI7, DIRAS2, C16orf54, TTLL3, CRYBB1, LRTOMT, C7, PRKCQ, RAD54B, AHNAK2, LGALS12, CENPH, PCSK9, COL4A4, CAPN13, TANC2, NCALD, CA12, CTPS1, MAPT, HSF4, DUSP4, ANKLE1, ISLR, NOL3, C1QTNF6, ZNF703, ZBTB7C, FOXD3, APCDD1, RUMY3, ALPG, CA8, SSPN, SPATA17, A2M, PROK2, RAB15, SAPCD2, MLKL, KANK4, PIK3AP1, LRIG3, PYDC1, EPHX2, SH2D5, DHCR24, SFN, PLK4, PCDHB7, CBLN1, SEPHS1, HEY1, PCDH15, SEMA6C, TFAP2C, COPZ2, CADPS2, NTS, CKMT1A, KCNK10, OSCP1, BIRC3, SGIP1, GRIA2, GALNT3, GPR27, CCDC191, FPGT-TNNI3K, FABP3, FBXL16, THBS1, KIF18B, GAD2, FOXH1, SEMA6D, PSRC1, ESCO2, ABI3BP, CDH6, NLRP1, DNAH7, CLCN2, CIT, CR1L, ADAM33, MGP, RUNX1, RUMY4, DDIAS, GALNT14, FHDC1, FRMPD3, ULBP1, COCH, FA2H, ADAMTS16, NRGN, ANXA2R, SKIDA1, CHP2, PRRT2, PPFIA4, SYT12, C1GALT1C1L, ZNF578, ACAT2, CLEC4E, LTBP3, ADAMTSL2, CDH23, SCD5, TMEM35A, MXRA8, ERV3-1, PDZRN3, TUBA1A, SERPINB5, CRYBG1, ERVMER34-1, SMOC1, CDX4, PHGDH, ANKRD36, OAS3, ZBTB16, CDC25A, CFAP65, GASK1B, IL10, KIAA1755, HOXB3, DNAI3, DYRK3, ZBTB38, ATP6V0D2, CLDN6, EXOC3L2, LRRIQ1, TAGLN, NLRP7, SLC2A4, ACE, KIF20A, CPLX2, LMNB1, KCNK1, C5AR1, CCNA1, ITPRID2, SLC2A1, CPXM2, SNTG2, TINAGL1, BEAN1, BMF, NRK, CCDC74A, PRDX1, GCNT2, TMPRSS11E, CXCR4, ZNF695, M1AP, EGFL7, RBM24, ADRA2A, ZDHHC11B, KLHDC1, HCN4, NTN4, MND1, RASIP1, INHA, EXO1, TMPO, GLUL, SLC47A1, ABCA1, LRRC17, ATP6V0A4, SPACA9, SH3TC1, ZNF441, IL34, IGFBP5, APLNR, MFSD6L, ZNF93, WSB1, MINDY1, MBNL2, LCN12, TROAP, MEIS2, GPR87, ARHGAP28, RDH8, ANLN, NFIA, SINHCAF, H2BC21, MST1R, STEAP1B, FAM117A, PHC1, RECQL4, CA9, TGFBR3L, SFRP4, ARHGAP11A, MEGF9, AURKB, FZD7, MSC, MCM10, MPPED2, HTR1B, SLC30A2, EGLN1, SKA1, MNMIP1, BICC1, RAPGEF3, RSPH14, AP1M2, GBP2, SHISAL2B, PSMB8, ZMYND10, PCDHB12, SFRP5, RTP1, CDA, LUM, CTH, TLCD3B, VSNL1, GALNT6, PALMD, S100A9, NEFL, ZNF287, MEIOB, PROS1, FOSL2, GPRC5A, FERMT1, KCNAB1, GRIK2, SPOCK2, APOL4, ESRP2, TRAM1L1, DNM3, OVOL1, CARMIL2, HTN1, EPHX3, DCPH1, BCO2, RASGRP2, MATK, ODAD1, VENTX, SLC6A17, JUNB, TMEM234, CLC, PLEKHG6, ACTA1, MYB, RARB, FOXP2, PCLO, PRRX1, LARGE2, SLC52A3, MADCAM1, ATOSB, CHST8, LRR1, SIT1, ACP2, SHISA3, LRP2, ERCC6L, CEBPZOS, ECT2, CNTNAP1, CHAF1A, SP5, ALPP, ZNF483, ZNF331, REM2, STRA6, SNAI3, DEMA1, INAFM1, ID2, TGFB1, VEGFD, CD74, SERP2, CFAP95, TRDN, KIAA0825, TTC13, LDB2, CENPN, DNMT3B, FMO5, ZIC4, MAP6, AGR3, STC1, RHEBL1, CLIP4, GPR162, WNT10A, MST1, DPEP1, MAP2, TCIM, AASS, P2RX2, UNC5C, ADCY2, WDR31, FAM110C, SH2D3A, PRDM14, AFAP1L1, CDKN2D, ABHD12B, RUMY1, LHFPL4, ADAMTS9, BIRC5, TFF3, PCDH11X, CHODL, PTTG1, ARHGAP9, CLN8, SGO2, NRARP, MAP7, EN2, C13orf42, IER5L, HTR7, CDKN3, TRPV3, HES7, LRRC10B, CENPM, MCM3, SPAG4, TGFA, SEMA3C, GOLGA8R, ZXDA, MIS18A, TRABD2A, COL7A1, GPR176, TGFB3, NRG2, ABHD14A, KLKB1, AQP5, TAFA4, ZNF337, RAMP1, BAALC, PDE1A, KIF14, LYPD6, AIRE, SLC9B1, NOX3, GJA4, PODXL, AUNIP, LYSMD2, ENTREP1, AIF1, E2F1, LRRC73, SMAGP, CHAC1, UBE2C, SQLE, UTF1, KIRREL3, DIO2, KISS1R, ARHGAP24, MYO1F, PDK4, KDF1, DLGAP5, CCDC33, TMEM132E, STYK1, DYNLT2, TPPP3, SCUBE3, CDC25C, SLC43A1, NR6A1, LIMCH1, GRB14, FAM13A, ERBB3, FLVCR1, DEPDC1B, SLC39A8, CCR8, TNFRSF14, ANPEP, EXPH5, RBP1, TMEM54, CPZ, BTBD19, FGFR4, TRIB3, JOSD2, GRIP2, PHOX2B, CTSB, TSLP, CAMK2N2, SPAG5, DNAJC12, TOX2, ABCA8, HPGD, PAPPA, OVOL2, AKR1C1, LSAMP, CDK5R2, GPM6A, COL9A1, CNTNAP4, CRYZL2P-SEC16B, DBF4, CRABP1, ADAM28, TNS2, JAM2, TEDC2, APOLD1, NECAB2, GSDMD, ARHGEF37, DLX2, GABRP, F2RL2, ECM1, ATP10A, RFC3, VAX2, GSTT2B, MARCHF4, ZNF25, CHRDL1, TMC8, ASIP, SOX14, HOXA1, CLDN19, SERPINB8, ANKRD35, DCP2, SIPA1L2, DCAF12L2, ABCG2, NXPH3, PPM1B, CRIPTO, FOXA1, CXCL6, ARID5B, CLEC18C, CNMD, CDT1, ZIC1, AKAP6, GRIN1, DRC11, YBX2, SIGLEC9, RGS1, GPR160, RBP7, SAMD11, RAB7B, NPFFR2, GPC4, SHISAL1, CCDC3, TRPC3, COL13A1, TMT1A, ST6GAL1, RRAS2, PLA2G4F, HOXA3, CENPU, TICRR, RFX2, ANKRD6, VSIG1, POLQ, LRRC55, FKBP7, FOXS1, ATP9A, GAB3, BRINP1, CLXN, C2orf80, DOC2A, CRYBA1, GRM4, SLC52A1, GGACT, FGF16, TEKT2, MAL2, ABCC8, MAGEB1, BICDL1, SRCIN1, FAAH2, HAPLN1, GREB1L, PLS1, DNMT3L, GLDC, KLK4, SMC4, CAMK2B, MSX1, IZUMO2, A2ML1, LEF1, VSTM2B, SGCA, IL10RB, TGFB2, MCM5, SLC6A3, SDK2, SYTL3, NPR1, ZSCAN18, PIK3R5, CNGA4, CCR1, NFE2L3, SOX9, ST8SIA2, GOLGA8A, SYT4, HES3, PIF1, ADAMTS6, FAR2, MICB, AKR1C2, C16orf89, VWA3A, CEP290, SRGAP3, JPH1, PCDHB10, PLEKHG1, BUB1, SOHLH2, COMMD3, ILDR2, HHAT, CRABP2, SMPDL3A, PPP1R17, IQGAP3, SLC6A12, RHBDL3, SCN3A, SYT9, PBK, HHLA1, CLDN9, CLRN1, IFIT2, SLC16A5, NODAL, PCSK1N, SVOPL, ALPK2, CALB1, HSH2D, PI15, HELLS, PPP1R14C, LCN15, ETV1, ZNF433, SYT2, ICAM3, NDNF, RTN4RL1, ZNF491, TSHZ2, SETBP1, SIK1, LRRC27, ZNF540, FZD5, LCP1, PCDHB11, ANKRD1, PRSS21, ANKRD36B, HTN3, KIRREL2, P4HA1, FGD5, RUNX2, ACTN3, FAP, NPY1R, DLEU7, APOBEC3B, TRIM54, CNR1, DPEP3, NXNL2, BLNK, TACC3, FNDC5, ARHGAP31, GRPR, ATP7A, NEGR1, ARSL, CEP55, PRR11, SULT2B1, ZNF117, FREM1, CKAP2L, WNT4, SLIT2, FGL1, VSTM4, TMEM176A, EFCAB6, KLK5, DACT3, SLC7A11, CNN1, SPRY4, PRSS56, COL14A1, PYGL, LYST, SMPDL3B, ACTG2, SLC9A9, TAMALIN, TMEM255A, TCEA1, NSG1, ASF1B, COL1A2, CD53, CMKLR1, MOCOS, PADI3, ITLN2, IL20RA, ETV4, SLC7A10, PLCL1, AGAP2, NPTX1, PNPLA7, AKAP7, EEIG2, IFI44L, FOXF2, CHRNB4, KLHL30, OSBPL10, HNRNPAB, NR4A3, NPAS3, CHRNA3, CCL22, CLEC18B, TBX2, OPCML, RESP18, CFAP44, SCGB3A2, CLPSL2, NCAM1, CMYA5, FAM110A, PALM3, OIP5, ESRRB, FCER1G, MAGEB2, CLUL1, MATCAP2, USP32, CENPK, ABI3, RHOU, TNFRSF8, N4BP3, FILIP1L, XG, KCNH1, P2RX6, LMO1, ZNF114, RBPJL, JADE1, NDUFAF7, C2orf92, NPNT, HIC1, RPL39L, CFAP69, BAIAP3, APELA, SPSB2, DUSP15, GRM8, DACH1, PARP1, FBLIM1, SLC15A3, MXD1, TRIML2, MRC2, TCEA3, MAGEA3, GIPR, TRH, SST, CXCL5, SGCD, AURKA, GLS2, LPAR3, FOSL1, BUB1B, NKX6-2, PTPRE, SYNGR3, LRRC23, HPN, SUCLA2, CD163L1, DPPA2, DOCK2, MAT1A, KIFAP3, TUNAR, DPPA5, RGL1, NR4A2, SUSD3, CTSC, NR1I2, SUSD6, RYR3, PPP1R3C, DRC10, KIT, PCDHGB6, TTC3, GAS2, PLA2G3, SALL3, DOC2B, CCNB2, PIH1D2, SFRP2, PENK, PHOX2A, PLAGL1, PTPRH, ATCAY, ZNF521, PPP2R2C, CIMAP1D, IGFBP4, TDRD5, SMCO3, IFT88, HEY2, C1orf54, ACTC1, CBX8, SH3GL2, NCAPD2, CACNA1B, HOXB1, CYP2B6, EGR3, APBB3, STIL, PTPRZ1, GNAO1, BOC, NTRK3, TXLNB, DIO3, SMAD9, EPPK1, CSMD1, ZDHHC22, DRAXIN, GJC3, JARID2, KCNH6, THRB, ZNF486, SLC6A9, TK1, PRR29, SOSTDC1, SLC22A7, TTK, PDE4D, SLC4A11, ARHGEF35, ENTPD2, ODC1, TMEM74, HYCC1, CDC6, ENO4, HTR6, NKD1, ARMH1, ARHGEF17, PRTG, CRLF1, CARD11, DDR1, POU3F3, KIF15, FANCD2, RNASEL, CFAP70, CYP2S1, NECAB1, FLT1, OTX2, TRIM72, TC2N, SFXN3, CCDC68, LRRTM2, INHBE, CKMT1B, TPBGL, CD58, NUP35, MAGEA11, CENPA, PLPP2, TH, CCDC157, B3GNT7, PRSS35, VIM, ITGAM, QPCT, KPNA2, KCNS1, MRS2, LRRC2, MYLK2, EGF, FGF4, ST8SIA4, TAGLN3, KCNC1, GAL3ST1, CENPF, CCDC141, NEK2, LPO, LLGL2, MCM7, LRP8, RTL5, CLBA1, MASTL, YAF2, BARD1, GPRASP1, EDNRA, JSRP1, ZNF248, PPP1R3E, TRIM50, CCND1, TMEM200B, TRIM14, MEF2C, SKA3, ENOX1, GLI1, FBXO15, GRID2, NGFR, DOCK8, USP28, ATP8B4, CRYAB, FANK1, HAS1, TUBB3, HJV, GPAT3, LAD1, BTG2, IRS4, MFAP4, BAHCC1, WNK4, GALP, VASH2, ASXL3, CFAP91, DNALI1, PKLR, NME5, MYO3A, SLC7A1, LCA5L, TERT, FJX1, POC1A, C19orf85, RSPO2, GPR85, DNAI4, CORO2A, PRIM2, ATOH1, MYRIP, USHBP1, ARRDC4, GRK5, ZNF398, PCDHA2, DMTN, CYP39A1, CACNA2D2, SAMD15, CKS1B, LUZP2, ZEB1, LGI1, SLC16A3, DDX43, PLXNB3, LYPLA1, EPHB3, CRYBA2, UGT8, HSD11B2, ACP6, FADS6, MX1, TRIM73, PTH1R, GPR155, BTBD17, CDC50B, ZWINT, KCNQ1, CELF3, SKAP2, CYP26A1, SHCBP1, TPPP, ADGRE2, NKAIN2, SPATA4, TENT5B, ABHD15, ERVH48-1, ST8SIA1, TXNIP, PCNX2, APOL2, GDF10, AARS1, LDLR, ITK, ENPP1, CFAP144, PLAAT5, FAM124A, ELN, LPL, TMPRSS5, NUTM2G, E2F8, PTGES, PDLIM4, CCDC184, ATP13A4, GBE1, PDE10A, TESMIN, ZNF367, FRRS1L, SCG3, PLCH2, FGF19, CEBPZ, SAMHD1, PDE11A, GNG2, CDCA7L, FAM153A, CD99L2, CHST2, CD300A, ZNF850, CCDC30, VRTN, TRPC4, GNG11, NR2F1, ZEB2, MAP4K1, CDH7, FOXQ1, NKX1-2, PLSCR1, NRXN1, FAM78B, CLSTN2, GRIK3, DDC, PF4, TERF1, MESP1, KRTCAP3, SOX1, FBP1, USP44, TLR2, FEZF2, GPER1, KCNC3, UNC80, BRIP1, DIAPH3, CSAD, SEZ6L, SYT11, BRCA2, NPR3, GABRB3, FBN3, RFX4, RAB9B, VSIG2, AMY2B, EIF4E3, CD300C, SCGN, GUCY2C, ABLIM3, CDC45, PIMREG, NUF2, RAI1, BEND4, FLI1, KCNK12, MMP2, PDZD2, C3, SSTR1, KIF11, STMN4, GRIN3B, ESRP1, ARTN, GABRA2, PSMB9, KCNK17, SERPINA5, RNF150, SLC24A2, ADD2, FAM3B, RGN, GLIPR2, TMEM171, BICD1, CNGA1, HTR3A, FOXP4, KCNG3, SYNDIG1, ZFHX4, RASGRF2, LOXHD1, CALN1, VAV1, CDCA2, GIPC2, CNIH2, PLBD1, DOCK10, ADAMTS18, POU5F1, ARHGEF28, NETO1, PKNOX2, UGP2, SLC16A8, SYTL4, SLC16A6, BMP5, LGALS3, SEZ6, CDH13, DPF1, SEC14L2, CCNE1, RAB17, RNF125, CH25H, ZP3, PDGFA, MOK, SH2D4A, GOLGA8N, COBL, TMEM107, AQP1, SCG2, MYCT1, EDNRB, EGLN3, CRYBA4, CDCA3, CPB1, ATP6V1B1, HOXA2, GPRIN2, SMTNL2, TMEM121, ADGRG5, FAM162B, OAF, SERINC2, ZNF536, DCX, SULF2, TBX3, IP6K3, SPP1, ADAM12, PYGO1, MAP1A, WDHD1, SPNS1, MAP3K21, KIF4A, GPR78, HMMR, CDC20, ONECUT1, NDC80, GJC2, CDCA7, TMEM125, ATP2A3, CENPI, SPIN4, PMAIP1, LIPA, COMP, SLC15A1, MMP24, HAS3, CCNA2, KCNN1, SGO1, TCF7L1, COL4A3, HSD17B6, ZDHHC23, SOWAHD, MAD2L1, HAP1, TTR, MUC3A, EFCAB7, CDCA8, PAK1, NKX6-3, AGFG2, FAM13C, TONSL, POLR3G, FANCA, ESAM, PIM2, C1QL4, CXCL13, FLT4, ABHD1, MAGEA8, ATXN7L1, PROM1, MELK, ATOH8, KIF18A, IL12RB2, PAX3, PROX1, NUSAP1, TMEM269, CD1D, ZNF440, CYP26C1, DENND1C, LRRC46, SHE, NLGN4X, GNA14, B3GNT8, TMEM100, SDSL, TNNT2, F10, HOXB2, DTL, NSG2, ITPR2, DBX1, HLA-DOA, CRB2, ZHX1, CENPW, ATP6V1G2, NRCAM, SLC7A3, SELENOP, FBXO5, DCLK2, THY1, GDF3, SYNE4, MATR3, FUT1, NEDD9, CLIC6, NLRP2, SPEF2, TKT, CRIP2, AFF3, NME9, SPC25, PROM2, PTGDS, KREMEN2, LHX5, NCAPG, THBD, ORC1, CIMAP1C, BLM, ASRGL1, CYP46A1, PLK1, TRIM7, SLC5A5, UBE2S, GAL, RCAN2, LRRK1, RCC2, PNCK, FRMD3, P2RY1, HHIP, POU3F2

Column: 41598_2021_96263_MOESM2_ESM.xlsx-DEGs_D14_vs_D28-geneName
Caption: Supplementary Information 2
Genes (967): KRT18, MAMLD1, LRP1B, GPRIN2, CPLX1, TRMT9B, CLDN5, GRPR, INHBA, TTYH1, IFI27, KLHL35, HES6, FXYD5, HOXA2, ARX, ITGA11, CFAP100, PLEKHA2, CBLC, OLFML3, ONECUT2, SFN, SHH, SPOCD1, COL9A1, PTPN6, ATAD3C, OAS3, ABCA8, NRXN1, ONECUT3, SEPTIN3, ITK, ACP5, RDH8, KLK4, PRR11, MYBL2, PTPN5, RBFOX1, RAB25, ADGRG5, PDZRN4, CTNND2, FGFR3, LRRK1, CFC1, SYT10, TNFRSF10C, TWIST1, RAB3IL1, OAS1, C1orf210, PRSS8, CACNA1G, TMBIM1, PKP3, TSGA10IP, CCL2, FST, RGS11, CHRDL1, UBASH3B, CAMK2N2, MSANTD1, TRIML2, BARHL2, SLC2A3, CALCR, CORIN, MDGA1, TMEM196, SCN2A, ADCYAP1R1, OSBPL3, ST8SIA5, P3H2, TROAP, CNGB1, IRS4, OGN, PMEL, RGS8, PAX7, CRABP1, PNMA3, CCDC69, ALDH1A3, CDH1, NLRC5, KCNK6, NSG2, BRSK2, PRR32, ELF3, ELAVL2, SAT1, EGF, DAB1, RSPO2, USH1C, CA12, RIIAD1, ST6GALNAC3, TMPRSS2, CDH2, SLC11A1, PGF, MAPK10, DHRS3, CTNNA2, VSTM2L, RAC2, IFI44, CNKSR1, ELAPOR1, EVA1A, SST, AMPH, ACBD7, ESYT3, IGFL2, SEMA5B, PLAU, FAM222A, UNC13D, CASP4, HTRA3, IGFBP7, PLOD3, STUM, ASPM, RASAL1, MXRA5, IGF1, IFIH1, CCDC184, LBX1, AMH, ARHGAP10, PMAIP1, CFI, POU2F2, GBE1, GRIK3, COXFA4L2, C5, SLC2A14, PROCR, EPHA10, PTGES, KCNK10, FOSL1, SVOP, FTCD, KIF20A, PRSS57, ATG9B, CA10, STOML3, CASZ1, OLIG3, TNFRSF10A, PLEKHN1, LEFTY2, SLIT1, SLC7A8, ELAVL3, FAIM2, MMRN1, HDC, AGAP2, TBX18, NCAM1, IRF6, FN1, SLC22A7, KIRREL2, HTN1, SYP, VAMP8, MBOAT1, F5, STMN4, NCMAP, SORBS2, FYB2, COL2A1, ST8SIA3, SRGAP3, LAMP5, CAPG, DPYSL5, CASP10, SACK1F, CNTN4, LAMP3, IGFBP5, SYT9, ELOVL7, EPN3, LRTM1, ALOX5, HOATZ, LOXL2, THSD4, ALS2CL, GBP3, PTPRO, AMER2, BGN, NFASC, FOXB1, LTBR, ARSI, FOXA3, PLA2G2A, AURKB, SCN1B, PNMA2, NPNT, STXBP5L, WFDC2, HES2, RCAN2, CDO1, LRAT, HAPLN3, CHRNB2, LAMC2, LIX1, MAMSTR, DCC, SLC17A6, CAMKV, GRIN1, WNT8B, CACNA1F, DIO3, NIM1K, WNT3A, KISS1R, CEP55, ASCL1, CAPN6, ROPN1L, SMIM3, EBF1, CCNO, A2M, RNASE1, HLA-DRA, ABCG2, RAB17, MUC5AC, CRYBG2, FAM111B, FSIP1, TEKT1, GNAZ, ADM, HAS2, GRM8, RAB27A, GPR183, CAMK2A, GRK5, VSX2, ANO4, LRP2, IL7R, SCML4, CDCA8, ANKRD18A, TOP2A, SPP1, GAD2, IFI44L, EFNB3, PLPPR1, OTP, ID4, C6orf118, HPCAL4, ADRA2B, CDH18, PLAUR, SLCO2A1, TACSTD2, RHBDL3, PLPPR5, CRMP1, ACCS, LLGL2, RUNX1, HMMR, ANO9, JDP2, ATP6V0D2, S100A11, TPPP3, MYT1L, PPP2R2B, PDZD4, CARTPT, LRRC15, SH3TC1, ATOH1, ADCYAP1, SRPX2, LRRTM2, SYT4, PAK3, GRM3, HPN, PPP1R1A, KIT, HTATIP2, ABAT, TRAF3IP2, MARVELD2, JAM2, LHX5, FABP3, F2RL2, PHLDA3, FABP5, HILPDA, INA, KCNN4, CD70, NDRG1, GMNC, CDC42BPG, TH, GTSE1, KNL1, MMP9, DMKN, COL6A2, SYTL1, CCL28, CD36, CLDN9, NCAN, MT1E, SLCO4A1, FDXR, PRR5L, APOBEC3C, CENPA, KIF14, MDM2, PRSS22, CRIP3, PRSS16, PTHLH, NR4A3, SLIT3, PDE6G, PAK5, TMC6, SIX1, CHL1, KIF11, NMU, RAB3C, VSX1, GPSM3, ENKUR, WNT7A, PDLIM1, ELN, ITGB6, APCDD1L, FTL, SLC35F2, COL16A1, CXCL12, KLK8, KIF4A, ETS1, RGL3, ASTN1, MUSK, CNNM1, STRA6, HAND1, LRRC4, GRIA1, ABCA1, TLCD3B, SHCBP1, SSTR2, GBP2, SLC6A1, MT1G, ALKAL2, PCSK1N, ACKR1, SKOR1, CDCP1, ST18, SV2C, TRIM67, RIN1, PRDM13, KCNA2, TNS2, FGD3, NRXN2, SMPD3, FBLN7, IFI6, BEAN1, SEZ6L, EMILIN2, CDKN2B, FAM135B, APOBEC3B, APELA, MAOB, UNC5C, HLA-DQB1, EBF3, PPM1E, FOXI3, CCDC152, MCIDAS, TRHDE, MAGEB17, MT1H, VWCE, FTH1, ANO3, TMEM92, PRND, COL1A1, PBK, INPP5D, GDF15, SECTM1, CKB, TRIM38, FBXO24, EPHA1, IGFN1, KIRREL3, ZNF185, CARD11, ROBO3, STPG2, MYB, CTSB, CYP2S1, F13A1, NPPC, LCP1, BHLHE40, SNAP25, TSHZ3, ESRP2, LGALS3, EEPD1, NCAPG, RCN3, H2AC11, SYT2, CELF3, DCT, HSF4, NKG7, KIF18B, GGT1, KIF21A, TMEM163, ACAT2, SLITRK6, KCNJ16, PIEZO1, NSG1, LAMB3, DNER, IER3, MGLL, DEF6, MAPT, EFCC1, CNTN2, TNFSF9, WNT7B, PAMR1, TNFRSF11A, CFAP90, CDC25C, SHISA7, ITPR3, CDC50B, CRB2, CREB3L1, CNIH3, C22orf42, TBX15, DUSP5, CLDN23, ACTL6B, SERPINA5, TGFB1, MAB21L1, RHOV, SLC18A1, LHFPL4, TBC1D8, LRRK2, EPCAM, MYBPC1, SLC7A7, RSPO1, ZC3H12C, FAP, KRT19, IL11, OSMR, BLACAT1, MAP2, C1R, ALPK3, TSPAN7, FLNC, MX1, MAP6, ELAVL4, POU4F2, RFX4, PWWP3B, CCR7, SMOX, TNFRSF10D, ROBO2, CNGA3, C16orf82, PRR15, H2BC9, WSCD2, PDIA2, NRG2, MYO16, GRIA2, CCDC92, ATP8B3, MT1X, CA7, RBP4, CLDN7, ADGRA2, CAVIN1, TMEM37, TGFBI, COL13A1, TOGARAM2, NRSN1, TRIM22, OCA2, NECTIN4, CFAP52, MAPK8IP2, GSX2, FBLIM1, LIF, PLA2G4A, TCIRG1, DUSP2, FAM181B, ECM1, GNG4, ASF1B, ISL1, TMEM47, NHLH1, TTC6, ADA, GREM1, MRGPRF, SCN3A, DACH1, IGFBP6, ANGPTL4, SLC16A5, NEUROD1, TMC4, TESK2, ELF4, IRX4, CORO6, EMP1, PLSCR5, RASD2, TINAGL1, PCDHB8, SLC17A7, FOXN4, HNMT, AP3B2, POMC, SRRM4, SCRT2, CHRNA4, SHROOM1, ZC3H12A, RTL1, CADM3, CROCC2, MLPH, TOX2, OTX1, NBL1, COL5A1, SLC1A2, SSTR1, FGFBP3, RUNX2, SLC17A9, MSI1, CSF1R, CNTN1, ADGRD1, CRYBA4, NMNAT2, UBE2QL1, FAM181A, TRIM50, SLC6A9, NKAIN3, RFX8, IL13RA2, GPR160, CELF5, MKRN3, TAGLN3, SYNJ2, CAMK1G, PRRT4, PSORS1C1, TOX3, SOST, ADGRL4, SDC4, ANKRD66, LBX2, EMILIN3, NTNG2, MMP14, RNF224, STMN2, CBLN1, PNPO, CDKN3, ERVH48-1, ATP8B1, MT2A, SMTNL2, SRL, PRR36, PHLDA2, C1orf53, SSUH2, INSM1, C3, ADARB2, HTR3A, RTL9, ARHGDIG, GRHL2, SACK1D, DNAAF1, ST14, G0S2, GPR4, CCNA2, TMSB15A, BTBD17, PLIN2, MKI67, STEAP3, NEK2, NRP2, ALB, GBGT1, PTGS1, WWC1, ERO1A, ZBTB32, VAT1L, LMO3, ANKRD33, MUC3A, EPS8L2, APOE, PAPPA, TOR4A, GDF7, REEP1, CCR1, RBPMS, BIRC7, NGB, AP1M2, E2F2, GALNT16, VMP1, MYH9, ANKRD13B, KANK4, GRIK4, CKAP2L, SLC5A7, ITGB8, NMRK2, NTRK2, ARPP21, AMER3, MAPK13, CFH, NTN1, DRD2, C1QL4, SPON1, SARM1, NID1, RIMS1, SCNN1A, CCDC177, KCNQ2, TMEFF2, SCUBE2, OSTF1, ZDHHC22, GNAO1, SIAH3, F2RL1, GPR87, GRB7, PLPP2, NTS, CRB1, PPP2R5A, TRPV2, PPP1R14A, PRMT8, CPB1, CPLX2, TFAP2B, MCOLN3, C19orf84, MYO3A, LHX9, PHYHD1, CSPG5, UCP3, DCDC1, KLK1, TMEM106A, ESRP1, HHIP, P2RX3, SCN5A, UGT3A1, LMX1A, TNFRSF1B, RXRG, TPBGL, GJD2, CEBPD, GRM2, APC2, LZTS1, TRABD2B, SLCO5A1, MOGAT3, KCNQ1, SNAP91, PCSK2, GABBR2, ZFHX4, APOC1, CALY, VSNL1, SLC17A8, DISP3, KCNB1, DACH2, POU5F1, SPARCL1, CFAP61, MYCN, TPD52L1, SERTM1, HMOX1, RSPO3, ANXA1, TMEM132C, MS4A8, SLC10A4, PLA2G4F, COL4A6, TTC39A, EHD2, BICDL2, NKD1, CYB5R2, RPE65, IGSF9, TMEM170B, MMP2, EMILIN1, GADD45A, NCAPH, LTBP2, ATP1A2, LY96, RASSF6, NPAS3, CDH22, DYSF, APOL2, LMX1B, RIMS4, CDK1, PENK, SCG3, DLGAP5, TNFAIP6, ITGB5, CD109, RNF125, KIF15, SLC38A5, PTPRC, SERPINE1, CAV1, ATP1A3, FOXM1, GPRC5A, CRYGN, FGF9, SERPINB9, ICAM1, CCND1, WNT1, GRID1, FOSL2, BUB1B, RGCC, ZCCHC12, DRC1, TMC8, KDR, CPA4, CACNG4, CFAP210, PAX2, PTPRN2, GAL3ST1, VSTM2A, MYT1, NLGN3, ASPN, ADAMTS14, CALHM5, DDN, ARMC3, PRDM1, TMEM130, SHISA9, MMP11, CDH13, CFAP47, CCNA1, SLIT2, CCNB2, TACC3, KLHDC8A, PALM3, SLC6A5, DPEP3, OSCAR, NABP1, MCF2, PLAAT5, CXCL13, UNCX, AHNAK2, FOXH1, DUSP8, SOBP, KIF18A, PIK3R3, KCNA5, PHOX2B, PTGER3, PCDH9, SPAG6, PXDNL, UBE2C, CDKN1A, TBC1D2, KCNQ3, PRKCH, COL6A3, THBD, SULF1, SPINT1, CDH3, FOXS1, IP6K3, CNIH2, DEPP1, KLK13, BIRC5, CAV2, SCGB3A2, SACK1G, CA9, CACNA1B, VGF, WNT10B, MICAL2, CDC20B, LGALS1, UPP1, TTR, NRN1, TMEM144, FZD1, CIMIP2B, RTN1, CLDN4, HEY2, SEMA3E, APLP1, ENC1, KCNK2, ABCC8, CIBAR2, OLFM3, GXYLT2, PHYHIPL, SEL1L3, PRKCG, CNTN3, RUNX3, ATP2B2, CCDC200, FOXA1, SELENOP, KLK6, CMKLR2, GRIN2A, CDC20, MME, PRRX1, HS3ST2, DCX, FEZF1, SCRT1, NOL3

Column: 41598_2021_96263_MOESM5_ESM.xlsx-data_Fig3C_correlations-Unnamed_1
Caption: of 96 had significant gene expression correlation (Pearson correlation p-value < 0.05, Supplementary Table **S5**)  Supplementary Information 5
Genes (96): SCOC, SOX1, CYP1B1, FAM181A, HDAC2, LBX2, ZNF503, USP46, DNM3, HIF1A, KIF9, FZD10, TRHDE, CDC37L1, ZMIZ1, SEPTIN7, PAXBP1, SH3RF3, NFIA, NR2F2, KLF3, SEMA6A, DIO3, SPINT1, ZNF385D, DLGAP1, FGF13, MAN1B1, HOXB2, LHX5, THAP7, DPP10, LEF1, ADD3, P3H2, EPHA1, BCDIN3D, EPB41L4A, MZF1, DBH, PTPRD, RAP2C, EMX2, HLA-F, ATP2B1, MRPL23, PROX1, ZFHX4, CACNA1C, A2M, MACC1, PLCG1, GLYCTK, NR2F1, FOXD3, SATB1, RFX3, NDUFA6, ZNF426, PAN3, FEZF1, LRP4, MAGI2, KANSL1, ZNF710, CPB2, SRRM2, ZNF436, SOX21, CCDC18, CEBPZ, DNAJC27, LBX1, ID2, B3GALT5, ARHGAP31, MATN1, CADM3, APCDD1L, YEATS2, PRKCQ, STARD4, ZEB2, TGFB2, LIFR, SOX2, DLX6, FLVCR1, STXBP5, ZNF571, GNG12, HOXA2, EXOC3, PCOLCE, RHOXF1, DNAH17

Column: 41598_2021_96263_MOESM5_ESM.xlsx-D0_vs_D14_correlated_pairs-Protein-coding_gene
Caption: of 96 had significant gene expression correlation (Pearson correlation p-value < 0.05, Supplementary Table **S5**)  Supplementary Information 5
Genes (37): CACNA1C, ZMIZ1, ZEB2, ZNF503, PLCG1, HOXA2, NR2F1, CDC37L1, ATP2B1, B3GALT5, GLYCTK, MACC1, SCOC, KLF3, MAGI2, TRHDE, EPHA1, PRKCQ, SPINT1, PAXBP1, FLVCR1, DNM3, MAN1B1, HOXB2, CCDC18, RAP2C, STARD4, ZNF436, FOXD3, YEATS2, SOX1, CEBPZ, ID2, DIO3, NR2F2, LEF1, SATB1

Column: 41598_2021_96263_MOESM5_ESM.xlsx-D14_vs_D28_correlated_pairs-Protein-coding_gene
Caption: of 96 had significant gene expression correlation (Pearson correlation p-value < 0.05, Supplementary Table **S5**)  Supplementary Information 5
Genes (10): LHX5, TRHDE, LBX2, ZFHX4, DLX6, FEZF1, LBX1, PCOLCE, FZD10, DIO3

Column: 41598_2021_96263_MOESM5_ESM.xlsx-D0_vs_D28_correlated_pairs-Protein-coding_gene
Caption: of 96 had significant gene expression correlation (Pearson correlation p-value < 0.05, Supplementary Table **S5**)  Supplementary Information 5
Genes (42): BCDIN3D, NFIA, FAM181A, PTPRD, LBX1, FOXD3, EPHA1, LBX2, ZNF436, HOXA2, SPINT1, SH3RF3, FZD10, MACC1, SOX21, ATP2B1, FLVCR1, SEMA6A, PCOLCE, SATB1, DIO3, HOXB2, LHX5, ZNF503, ID2, EMX2, CEBPZ, B3GALT5, PAXBP1, PRKCQ, RAP2C, CACNA1C, GLYCTK, CCDC18, FEZF1, ZFHX4, NR2F2, MAGI2, SOX1, KLF3, RFX3, DLX6

Column: 41598_2021_96263_MOESM9_ESM.xlsx-degs_tfbs_mat-TF
Caption: added it into the plot because it is highly represented at D0. Supplementary Table **S9**  Supplementary Information 9
Genes (42): RARB, NANOG, HEY1, RFX2, ESRRA, EBF1, RARG, MEIS1, SOX21, SOX9, HIC1, MYB, FOXC1, RARA, POU2F2, TBX20, IRX5, PRDM1, SP8, ZEB1, FOXB1, CTCF, TBX1, TFAP2B, DBX1, TBX2, NHLH1, AIRE, PLAGL1, MSX2, BHLHE40, RFX3, POU5F1, MSX1, FOXD3, RXRG, NR2F2, THRB, E2F2, CTCFL, IKZF1, NR6A1
